Gene lists read by software from the paper's tables and supplementary files (Rummagene). Names were converted to human gene symbols, whatever the organism studied; row order is not kept.

Genes (6): COL1A1, MCHR1, FN1, CCN2, B2M, ACTA2
Column: Table_1.docx-3-Primer
Caption: all participants. Clinical features of the patients included in this study are shown in **Supplementary Table 1**  Click here for additional data file

Genes (50): COL24A1, RAMP1, CACNG8, IL6, CHRDL1, P2RY14, COL22A1, GRM4, C3, GAL, WNT5A, HRH2, ACAN, AGTR1, OASL, DRD1, CXCL1, RAMP2, GRP, COL5A3, COL23A1, IRF5, SYT1, KRT86, PTGER2, COL9A3, AVPR1A, HLA-DQA1, ADORA1, DRD2, GPR17, TSHR, IRF4, MCHR1, ADRA1D, P2RY1, GPR4, CHRM3, COL7A1, APOA1, HLA-DQB1, GRIA1, KRT81, COL26A1, APOE, NTF3, COL4A4, MC4R, COL4A3, CCR1
Column: Table_1.docx-4-Gene_name
Caption: all participants. Clinical features of the patients included in this study are shown in **Supplementary Table 1**  Click here for additional data file

Paper: PMC8667318
